Gene lists read by software from the paper's tables and supplementary files (Rummagene). Names were converted to human gene symbols, whatever the organism studied; row order is not kept.

Genes (5): MIF, VEGFA, CCL2, CXCL8, CCL27
Column: bio-03-08-767.pdf-1-Monocyte_nuclei

Paper: PMC4133729
